Gene lists read by software from the paper's tables and supplementary files (Rummagene). Names were converted to human gene symbols, whatever the organism studied; row order is not kept.

Genes (9): C3 CD209 SLC6A20 OAS1 JAK1 TRIM46 SLC22A31 DPP9 MUC5B
Column: jpm-14-00579.nxml-Table_1-Gene

Paper: PMC11204818
